Paper: PMC11602656
Source: Rummagene, which extracts columns of genes from supplementary tables. Genes are given as human symbols even where the study used another organism, and not in the table's order.

Column: JCB_202305081.nxml-Table_2-Change_in_CB_number
Genes (23): CASP8AP2, CDC73, COIL, CSNK2B, EAF1, IK, NOLC1, NOP58, NPAT, POLR2A, PRPF4, SLBP, SMN1, SNRPB, SNRPD2, SNRPD3, SNRPF, SNRPG, SNU13, SON, SUPT6H, TGS1, TRIM22

Column: JCB_202305081.nxml-Table_2-Unnamed_2
Genes (9): ANLN, EFTUD2, NSA2, NUMA1, RPL13, RPL14, RPL24, RPL7A, RPL8

Column: JCB_202305081.nxml-Table_2-Unnamed_4
Genes (11): CYB5R1, ICE1, MED14, MED17, POLR2A, POLR2B, POLR2C, SNRPD1, SNRPG, UBR5, USPL1

Column: JCB_202305081_TableS1.xlsx-Coilin_APEX2-𝚫NTD_APEX2-Protein_ID
Genes (53): ANXA11, AP2A2, BUB3, CDC73, CLP1, COIL, CPSF6, CSNK2A1, CYB5R1, DHX38, DHX8, EFTUD2, ELL, ERCC3, EXOSC2, FUBP1, GTF3C5, HTATSF1, ICE1, ICE2, IK, IRF2BP1, KHSRP, LSM11, MED1, MED14, NOL8, OXA1L, POLD1, POLR2A, POLR2B, PRPF3, PRPF4, PSME3, RBM10, RECQL, RFC5, RPL12, SART3, SLC25A13, SNRPD2, SNRPE, SPCS3, SRRT, SSRP1, SUPT5H, SUPT6H, TEX10, TGS1, TOE1, UBR5, USP7, ZNF207

Column: JCB_202305081_TableS1.xlsx-Coilin_APEX2--APEX2NLS-Protein_ID
Genes (248): AARS2, ACAA2, ACACA, ACAD9, ACADM, ACADS, ACADSB, ACADVL, ACAT1, ACO2, ACOT9, ACSF2, ACSF3, AFG3L2, AHCY, ALDH18A1, ALDH1B1, ALDH7A1, ALDH9A1, ANLN, ATAD2, ATP5F1A, ATP5F1B, ATP5PO, ATP6V1A, BCKDHA, CDC73, CLP1, CLPP, COIL, CPS1, CPSF6, CPT2, CS, DAP3, DARS2, DBT, DDX18, DDX20, DECR1, DHTKD1, DHX8, DKC1, DLAT, DLST, DNAJA3, DNAJC30, DTYMK, EARS2, ECHS1, ECI1, ECI2, EFTUD2, ELL, ERAL1, ERCC3, ETFA, ETFB, EXOSC9, FARS2, FASTKD4, FASTKD5, FDXR, FH, GAPDH, GAR1, GCAT, GFM1, GLS, GNL3L, GOT2, GRSF1, GSTK1, GTF2F2, GTPBP4, HADH, HADHA, HADHB, HARS2, HDHD5, HIBCH, HPDL, HSD17B10, HSD17B4, HSDL2, HSP90B1, HSPA9, HSPD1, IARS2, ICE1, ICE2, IDH2, IDH3A, IDH3B, IDH3G, IRF2BP1, IVD, KARS1, L2HGDH, LAP3, LARS2, LETM1, LONP1, LRPPRC, LSM11, MCCC2, MDH2, ME2, MED1, MED17, MRPL10, MRPL19, MRPL21, MRPL22, MRPL23, MRPL24, MRPL3, MRPL37, MRPL38, MRPL39, MRPL4, MRPL44, MRPL47, MRPL48, MRPS15, MRPS18B, MRPS2, MRPS22, MRPS23, MRPS24, MRPS25, MRPS27, MRPS30, MRPS31, MRPS35, MRPS7, MRPS9, MTHFD1L, MTHFD2, MTIF2, NADK2, NARS2, NCAPD3, NDUFA10, NDUFS1, NDUFS2, NDUFS3, NDUFV1, NFS1, NIPSNAP1, NIPSNAP2, NOA1, NOLC1, NOP56, NOP58, NPAT, NSA2, NUMA1, NUP54, OAT, OGDH, OXCT1, PC, PCCA, PCK2, PDE12, PDF, PDHA1, PDHB, PDHX, PGK1, PKM, PMPCA, PMPCB, PNPT1, POLD1, POLDIP2, POLR2A, POLR2B, POLR2C, PPAN, PPIL4, PRDX3, PRORP, PRPF3, PRPF4, PSME3, PTCD3, PTGES2, PUS1, PYCR1, RAB5C, RAB7A, RBM10, RIF1, RPL13, RPL14, RPL15, RPL24, RPL3, RPL34, RPL7A, RPL8, RPS2, RPS24, SARS2, SART1, SART3, SDHA, SF3A1, SF3B2, SFXN3, SHMT2, SMARCA4, SMARCC1, SNRPD1, SNRPD2, SNRPD3, SNRPE, SNU13, SON, SQOR, SRRM2, SRRT, SUCLA2, SUCLG1, SUCLG2, SUPT5H, SUPV3L1, TAMM41, TARDBP, TARS1, TARS2, TFB1M, TGS1, THNSL1, TIMM44, TOE1, TRAP1, TRMT10C, TSFM, TST, TUFM, UMPS, VWA8, WARS2, YARS2, ZNF207

Column: JCB_202305081_TableS1.xlsx-𝚫NTD_APEX2--APEX2NLS-Protein_ID
Genes (106): AARS2, ACAD9, ACTN4, AHNAK, AIFM1, ALDH1B1, ATAD3A, ATP5F1A, ATP5F1B, ATP5F1C, ATP5PO, BCKDHA, CLPP, CPS1, CPT2, DAP3, DARS2, DHX30, DHX38, DLAT, DNAJC30, EARS2, ELAC2, EXOSC2, FASTKD2, FASTKD3, FASTKD5, FDXR, FH, GCAT, GFM2, GLS, GOT2, HADHA, HADHB, HSD17B10, HSDL2, HSPA9, HSPD1, IDH3B, IDH3G, LARS2, LETM1, LMNB2, LONP1, LRPPRC, MCCC2, MCU, ME2, MPST, MRPL10, MRPL19, MRPL21, MRPL22, MRPL23, MRPL24, MRPL37, MRPL38, MRPL4, MRPL44, MRPS2, MRPS24, MRPS27, MRPS31, MRPS34, MRPS35, MRPS5, MRPS7, MRPS9, MTHFD1L, MTHFD2, MTIF2, NARS2, NDUFA10, NDUFA9, NDUFS1, NDUFS2, NDUFS3, NFS1, NOA1, OGDH, OXCT1, PMPCB, PNPT1, POLDIP2, POLRMT, PRDX3, PRORP, PTCD3, PYCR1, RPL34, RPS25, SARS2, SNRPE, SNU13, SOAT1, SUCLA2, SUPV3L1, TARS2, TFB1M, THNSL1, TRAP1, TST, UMPS, VWA8, YARS2

Column: JCB_202305081_TableS2.xlsx-Sheet1-siRNA
Genes (144): ANKS1B, ANLN, ANXA11, AP2A2, ATAD2, ATP6V1A, BUB3, CASP8AP2, CDC73, CDK2, CLP1, COIL, CPSF6, CSNK2A1, CSNK2B, CYB5R1, DDX18, DDX20, DHX38, DKC1, EAF1, EAF2, EFTUD2, ELL, ERCC3, EXOSC2, FBL, FGF2, FRG1, FUBP1, GAR1, GEMIN2, GEMIN4, GEMIN6, GEMIN7, GNL3L, GTF2F1, GTF2F2, GTF3C5, GTPBP4, H2AC14, HTATSF1, ICE1, ICE2, IK, IRF2BP1, ISG20, KHSRP, KIF4A, LSM10, LSM11, MED1, MED14, MED17, MED26, NCAPD3, NOLC1, NOP10, NOP56, NOP58, NPAT, NSA2, NUDT21, NUMA1, NUP54, OXA1L, PHAX, PIAS4, POLD1, POLR2A, POLR2B, POLR2C, PPAN, PPIL4, PPP1CC, PPP1R10, PRPF3, PRPF4, PSME3, RBM10, RECQL, RFC5, RIF1, RPL13, RPL14, RPL15, RPL24, RPL3, RPL34, RPL7A, RPL8, RPS2, RPS24, SART1, SART3, SERBP1, SF3A1, SF3A2, SF3A3, SF3B2, SFXN3, SIRAL1, SLBP, SLC25A13, SMARCA4, SMARCC1, SMN1, SNRPB, SNRPB2, SNRPD1, SNRPD2, SNRPD3, SNRPE, SNRPF, SNRPG, SNRPN, SNU13, SNUPN, SON, SPCS3, SPOPL, SRRM2, SRRT, SSRP1, SUMO1, SUPT5H, SUPT6H, TARDBP, TEX10, TGS1, TOE1, TRIM22, TSPYL2, U2AF1, U2AF2, UBR5, USP7, USPL1, WRAP53, XPO1, ZGPAT, ZNF207, ZNF277, ZPR1

Column: JCB_202305081_TableS3.xlsx-siRNA_library_for_CB_proteins-Unnamed_4
Genes (147): ANKS1B, ANLN, ANXA11, AP2A2, ATAD2, ATP6V1A, BUB3, CASP8AP2, CDC73, CDK2, CLP1, COIL, CPSF6, CSNK2A1, CSNK2B, CYB5R1, DDX18, DDX20, DHX38, DKC1, EAF1, EAF2, EFTUD2, ELL, ERCC3, EXOSC2, FBL, FGF2, FRG1, FUBP1, GAR1, GEMIN2, GEMIN4, GEMIN6, GEMIN7, GNL3L, GTF2F1, GTF2F2, GTF3C5, GTPBP4, H2AC14, HTATSF1, ICE1, ICE2, IK, IRF2BP1, ISG20, KHSRP, KIF4A, LSM10, LSM11, MED1, MED14, MED17, MED26, NCAPD3, NOLC1, NOP10, NOP56, NOP58, NPAT, NSA2, NUDT21, NUMA1, NUP54, OXA1L, PHAX, PIAS4, POLD1, POLR2A, POLR2B, POLR2C, PPAN, PPIL4, PPP1CC, PPP1R10, PRPF3, PRPF4, PSME3, RBM10, RECQL, RFC5, RIF1, RPL13, RPL14, RPL15, RPL24, RPL3, RPL34, RPL7A, RPL8, RPS2, RPS24, SART1, SART3, SERBP1, SF3A1, SF3A2, SF3A3, SF3B2, SFXN3, SIRAL1, SLBP, SLC25A13, SMARCA4, SMARCC1, SMN1, SNRNP70, SNRPA, SNRPB, SNRPB2, SNRPC, SNRPD1, SNRPD2, SNRPD3, SNRPE, SNRPF, SNRPG, SNRPN, SNU13, SNUPN, SON, SPCS3, SPOPL, SRRM2, SRRT, SSRP1, SUMO1, SUPT5H, SUPT6H, TARDBP, TEX10, TGS1, TOE1, TRIM22, TSPYL2, U2AF1, U2AF2, UBR5, USP7, USPL1, WRAP53, XPO1, ZGPAT, ZNF207, ZNF277, ZPR1
